Source: Rummagene, which extracts columns of genes from supplementary tables. Genes are given as human symbols even where the study used another organism, and not in the table's order.

Genes (6): PRB3, MSH5, C6orf47, CLIC1, GPANK1, BAG6
Column: v1.xml-Table_1-Guest

Paper: PMC3383923
